Paper: PMC4012505
Source: Rummagene, which extracts columns of genes from supplementary tables. Genes are given as human symbols even where the study used another organism, and not in the table's order.

Column: 1749-799X-9-29.nxml--Unnamed_0; 1749-799X-9-29.nxml--Target_age_years
Caption: 0.226, P = 0.025. TIMP-2 and TIMP-4 demonstrated statistically significant increases for subjects over **3**  Analysis of MMP, TIMP, and ADAMTS13 concentrations in relation to ageMMP-2≤ 30> 30MMP-9TIMP-1TIMP-2TIMP-4ADAMTS13
Genes (5): MMP9, TIMP1, TIMP4, ADAMTS13, MMP2
